Paper: PMC9810714
Source: Rummagene, which extracts columns of genes from supplementary tables. Genes are given as human symbols even where the study used another organism, and not in the table's order.

Column: 41467_2022_34464_MOESM7_ESM.xlsx-Eup_Ndw_Pup-genes
Caption: 5e, Supplementary Data 2, 3, Fig. 7e. A similar analysis performed with human pancreatic TRFs**4**  Supplementary Data 4
Genes (790): AAMDC ABRACL ACOT13 ACTA2 ACTB ACTG1 AHSA1 AIP AK1 AKR1A1 AKR7A2 ALDOA ALG3 ALKBH7 AMZ2 ANAPC11 ANAPC13 AP1S1 AP2M1 AP2S1 ARF1 ARF4 ARF5 ARL1 ARL2 ARL2BP ARL3 ARL4A ARL4C ARL6IP1 ARL6IP4 ARLN ARMCX2 ARPC1A ARPC2 ARPC3 ATF1 ATG5 ATOX1 ATP6V0B ATP6V0D1 ATP6V0E1 ATP6V1D ATP6V1F ATP6V1G1 ATXN10 AURKAIP1 AZIN1 BAD BAG2 BAMBI BANF1 BASP1 BAX BCAP31 BCAS2 BCAT1 BCKDK BET1 BEX4 BNIP3L BOLA3 BPGM BRI3 BRK1 BSG BTF3 BUD31 C12orf75 C14orf119 C15orf61 C18orf32 C19orf53 C5orf15 CACYBP CADM1 CALM1 CALM2 CALM3 CALR CAMLG CAMTA1 CAPZA2 CAPZB CARHSP1 CBX1 CBX3 CBY1 CCDC124 CCDC28B CCT4 CDC26 CDC42 CDK4 CDK5RAP3 CDKN1C CERS2 CETN2 CFAP20 CFAP36 CFL1 CHCHD1 CHCHD2 CHCHD3 CHIC2 CHLSN CHMP2A CHMP4B CHMP5 CHMP6 CISD1 CITED2 CKS2 CLIC1 CLIP3 CLNS1A CLPTM1 CLTA CMTM3 CNBP CNIH1 CNIH4 CNN2 CNN3 CNPY3 COA3 COA6 COLEC12 COMMD1 COMMD6 COMMD7 COPE COPS4 COPS7A COPS8 COPZ1 COX14 COX17 COX4I1 COX5A COX5B COX6A1 COX6B1 COX6C COX7A2 COX7A2L COX7B COX7C COX8A COXFA4 CPXM1 CRABP2 CRIP1 CRIP2 CSNK2B CSRP2 CTHRC1 CUEDC2 CUTA CXCL13 CYB5A CYB5R3 CYCS DAD1 DAP DBI DBN1 DCTD DCTN2 DCTN3 DDAH2 DDOST DDT DEK DERA DGCR6L DHRS4 DIABLO DNAJA1 DNAJB1 DNAJB6 DNAJC15 DNAJC8 DPM2 DPM3 DPY30 DPYSL3 DRAP1 DRG1 DSTN DUT DYNLL1 DYNLRB1 EDF1 EEF1A1 EEF1B2 EEF1D EEF1G EEF2 EFEMP2 EFNB1 EIF1 EIF1B EIF3E EIF3F EIF3G EIF3H EIF3I EIF3K EIF3L EIF4A3 EIF4E2 EIF5 EIF5A EIF6 ELOF1 ELP5 EMC4 EMC8 EMD ENAH ENO1 ENOPH1 ENY2 ERGIC3 ERH ERI3 ERP29 ESD ETHE1 FAM162A FAU FIS1 FKBP1A FKBP2 FKBP3 FKBP4 FKBP8 FLYWCH2 FOXF1 FOXP1 FSCN1 FTH1 FTL FUNDC2 FXYD6 GABARAP GABARAPL2 GABPB1 GADD45G GADD45GIP1 GAPDH GAS1 GDI2 GHITM GLO1 GNB2 GNG5 GOLM1 GOLT1B GPI GPR180 GPS1 GPX4 GPX7 GPX8 GRHPR GSTM3 GSTO1 GTF2A2 GTF2B GTF2H5 GTF3A GUSB GYG1 HBP1 HCFC1R1 HIGD2A HILPDA HINT1 HLX HMGB1 HMGB2 HMGN1 HMGN2 HMGN3 HNRNPA1 HNRNPDL HNRNPF HOXB2 HOXB5 HPRT1 HSBP1 HSP90AA1 HSP90AB1 HSPA5 HSPA8 HSPD1 HSPE1 IAH1 ID1 ID2 ID3 IDH3G IER3IP1 IFITM1 IFT22 IFT25 IFT52 IGBP1 IGF2 ILF2 IMP4 IMPDH2 ISCU JAGN1 JOSD2 KDELR1 KPNA2 KRAS KRTCAP2 LAGE3 LAMP1 LAMTOR1 LAMTOR2 LAMTOR5 LAP3 LAPTM4A LCMT1 LDHA LDHB LGALS1 LMAN2 LRRC59 LSM1 LSM12 LSM2 LSM3 LSM4 LSM5 MAD2L2 MAGED1 MAGED2 MAGEH1 MAGOH MANF MAP1LC3A MAP1LC3B MARCKS MARCKSL1 MAX MBOAT2 MDFI MDH1 MDH2 MDK MEA1 MEAF6 MED10 MED21 MED8 MEST METTL9 MFAP2 MIEN1 MIF MKKS MLF1 MLF2 MMADHC MMP11 MORF4L1 MORF4L2 MRFAP1 MSC MSRB1 MSX2 MTCH1 MTCH2 MTX1 MYL12A MYL12B MYL6 NAA10 NAA38 NACA NANS NAPA NDN NDUFA1 NDUFA12 NDUFA13 NDUFA2 NDUFA3 NDUFA5 NDUFA6 NDUFA9 NDUFAB1 NDUFAF2 NDUFB10 NDUFB11 NDUFB2 NDUFB3 NDUFB4 NDUFB5 NDUFB6 NDUFB7 NDUFB9 NDUFC1 NDUFS4 NDUFS5 NDUFS7 NDUFS8 NDUFV1 NDUFV2 NEDD8 NELFE NENF NET1 NFYC NGRN NHP2 NICOL1 NKIRAS2 NME1 NME2 NME4 NMRAL1 NOP10 NPC2 NPM1 NRBF2 NREP NRM NRP2 NSA2 NSMCE1 NT5C3B NTAN1 NUBP2 NUDC NUDT2 NUDT4 NUTF2 NXT1 OAZ1 OST4 OSTC P4HA1 P4HA2 PABPC1 PAIP2 PARK7 PBDC1 PCBP1 PCBP2 PCMT1 PCNA PCNP PDAP1 PDCD5 PDCD6 PDE6D PDGFC PDIA6 PDLIM7 PDZD11 PEBP1 PEF1 PELI1 PEX2 PFDN2 PFDN4 PFDN5 PFN1 PFN2 PGAM1 PGLS PGRMC1 PHB2 PHF5A PHLDA2 PIGP PIN1 PIN4 PJA1 PKIG PKM PLGRKT PLIN3 PMVK PNKD POLDIP2 POLR1D POLR2E POLR2F POLR2G POLR2I POLR2J3 POLR2K POMP POSTN PPA1 PPDPF PPIA PPIB PPIC PPID PPIE PPIF PPIH PPP1CA PPP1CC PPP1R11 PPP2R1A PRAF2 PRDX1 PRDX2 PRDX4 PRDX5 PRELID1 PRMT1 PRPS1 PRR5 PSENEN PSMA1 PSMA4 PSMA6 PSMA7 PSMB1 PSMB2 PSMB3 PSMB5 PSMB6 PSMC3 PSMD10 PSMD8 PSMD9 PSMG3 PTGES3 PTGIS PTMA PTN PTOV1 PTP4A1 PTRHD1 QDPR R3HCC1 RAB11A RAB11B RAB1A RAB24 RAB28 RAB2A RAB34 RAB7A RAB9A RAC1 RALA RALB RALY RAN RANBP1 RANGRF RAP1B RBM22 RBM3 RBM8A RBMX2 RBX1 RCC1 RCN1 RCN2 RCN3 REXO2 RHEB RHOA RHOC RNF187 RNF5 RNF7 ROMO1 RPA2 RPP21 RRAGA RSL1D1 RSL24D1 RWDD1 S100A10 SAP18 SARNP SCAND1 SCNM1 SCOC SDC1 SDHD SEC11A SEC13 SEC61B SEC61G SERF2 SERP1 SERPINH1 SF3A1 SF3A2 SF3B4 SF3B5 SF3B6 SH3BGRL SH3BGRL3 SHISA4 SIVA1 SKA2 SLBP SLC16A3 SLC25A1 SLC25A11 SLC25A5 SLC35B2 SLC6A6 SMAD1 SMARCB1 SMCO4 SMIM10 SMIM10L1 SMIM20 SMS SNAPIN SNRPB SNRPB2 SNRPD1 SNRPD2 SNRPD3 SNRPE SNRPF SNRPG SNRPN SNX12 SNX2 SNX3 SNX6 SOX4 SOX9 SPARC SPATS2 SPCS1 SPCS2 SPG21 SPNS1 SRA1 SRP14 SRP9 SRSF3 SSNA1 SSR2 SSR3 ST13 STIP1 STMN1 STRAP SUB1 SUMO1 SUMO2 SUMO3 SUPT4H1 SVBP SWI5 TAF12 TANC1 TAX1BP3 TBCA TBCB TCEAL8 TCF12 TCP1 TES TGIF1 THOC6 THOC7 THYN1 TIMM13 TIMM17B TM2D2 TM2D3 TMA7 TMED1 TMED10 TMED2 TMED9 TMEM101 TMEM109 TMEM126A TMEM147 TMEM14B TMEM14C TMEM158 TMEM160 TMEM183A TMEM208 TMEM216 TMEM237 TMEM242 TMEM256 TMEM258 TMEM50A TMEM59 TMEM9 TMSB10 TMSB4X TMX1 TMX2 TOMM22 TOMM5 TOMM7 TOR1A TPGS2 TPI1 TPM1 TPRKB TPST1 TPT1 TRAPPC1 TRAPPC2L TRAPPC3 TRAPPC5 TRIM59 TRMT112 TSC22D1 TSEN34 TSR2 TUBA1A TUBA1B TUBA1C TUBB TUBB2A TUBB2B TUBB4B TVP23B TWIST2 TXN TXN2 TXNDC12 TXNDC9 TXNL1 UBAP1 UBB UBE2A UBE2B UBE2D1 UBE2D2 UBE2E1 UBE2E3 UBE2S UBL5 UBXN1 UCHL1 UFC1 UGDH UPF3B UQCC2 UQCR10 UQCR11 UQCRB UQCRH UQCRQ USE1 UXT VAMP7 VAPA VDAC1 VDAC2 VDAC3 VGLL4 VMA22 VPS29 VSNL1 WBP1 WDR83OS WDR86 WTAP YBX1 YIF1B YWHAE YWHAG YWHAH YWHAQ ZCRB1 ZDHHC3 ZNF428 ZNF706

Column: 41467_2022_34464_MOESM7_ESM.xlsx-Eup_Nup_Pdw-genes
Caption: 5e, Supplementary Data 2, 3, Fig. 7e. A similar analysis performed with human pancreatic TRFs**4**  Supplementary Data 4
Genes (332): ABCE1 ABCF1 ACIN1 AGO2 AMOTL1 ANAPC5 ANKRD11 ANKRD17 APLP2 APOE ARGLU1 ARID1A ATAD2 ATP2B1 ATP5F1A ATP5F1B ATP5F1C ATP5F1D ATP5F1E ATP5MC1 ATP5MC2 ATP5MC3 ATP5ME ATP5MF ATP5MG ATP5PD ATP5PF ATP5PO BAZ1B BAZ2B BCLAF1 BOD1L1 BORCS7 BRWD1 CASP8AP2 CBX5 CCDC88A CCZ1 CD81 CDC42EP4 CDK12 CEBPZ CELF1 CHD1 CHD3 CHD4 CHD8 CLPTM1L CNPY2 CREBBP CSNK1E CSNK2A1 CTPS1 DAZAP1 DDB1 DDX18 DDX27 DDX42 DDX46 DDX6 DHX15 DHX30 DICER1 EIF3A EIF3B EIF4G1 EIF5B ESF1 EVL EWSR1 FUBP1 G3BP1 GATA6 GATAD1 GON4L GOSR2 GPATCH4 GPC3 GPX1 GPX3 GSPT1 GTPBP4 HIPK2 HNRNPA2B1 HNRNPA3 HNRNPD HNRNPH1 HNRNPL HNRNPR HNRNPU HNRNPUL2 HUWE1 IGF2R IGFBP2 IMMT IWS1 JARID2 KPNB1 KRT8 KTN1 LUC7L3 MAP1B MAP2K2 MAPK1 MAT2A MAZ MBD3 MEIS1 METAP2 METRN MGST1 MIS18BP1 MPRIP MRPL1 MRPL20 MRPL33 MRPL4 MRPL41 MRPL42 MRPL43 MRPL51 MRPS16 MRPS21 MRPS25 MRPS26 MRPS5 MRPS7 MSI2 MSL1 MTAP NAP1L1 NCBP3 NCOR1 NDUFV3 NELFB NES NFIB NIPBL NKTR NOP14 NOP56 NR2F1 NR2F2 NRDC NRP1 NSD1 NSUN2 NUCLEOLIN OAF OGT PA2G4 PABPC4 PBX1 PCM1 PDS5A PHIP PKDCC PKN2 PLAGL1 PLPP3 PNISR PNN PRKACA PRP4K PRPF38B PRRC2A PRRC2C PSMD12 PTBP1 PTBP2 PTP4A2 PUM1 PUM3 PURB RBM14 RBM25 RBM28 RBM39 RBM5 RBMS1 RBMXL1 RBPMS RNPS1 RPL10 RPL10A RPL11 RPL12 RPL13 RPL13A RPL14 RPL15 RPL17 RPL18 RPL18A RPL19 RPL21 RPL22 RPL22L1 RPL23 RPL23A RPL24 RPL26 RPL27 RPL27A RPL28 RPL29 RPL3 RPL30 RPL31 RPL32 RPL34 RPL35 RPL35A RPL36 RPL36A RPL36AL RPL37 RPL37A RPL38 RPL39 RPL4 RPL5 RPL6 RPL7 RPL7A RPL7L1 RPL8 RPL9 RPLP0 RPLP1 RPLP2 RPS10 RPS11 RPS12 RPS13 RPS14 RPS15 RPS15A RPS16 RPS17 RPS18 RPS19 RPS19BP1 RPS2 RPS20 RPS21 RPS23 RPS24 RPS25 RPS26 RPS27 RPS27A RPS27L RPS28 RPS29 RPS3 RPS3A RPS4X RPS4Y1 RPS5 RPS6 RPS6KA3 RPS6KB1 RPS7 RPS8 RPS9 RPSA SCAF11 SEH1L SENP6 SF3B1 SF3B2 SF3B3 SFPQ SFRP1 SMARCA4 SMARCA5 SMC1A SMCHD1 SNRNP70 SON SPART SRP19 SRPRA SRRM2 SRSF1 SRSF11 SRSF5 SRSF6 SSBP3 STARD7 STMP1 SUPT16H SYNCRIP SYNE2 TARDBP TAX1BP1 TCERG1 THOC1 TIA1 TMEM33 TNKS2 TNRC6A TOMM70 TOR1AIP2 TP53 TPM3 TPR TRA2B TRIM28 TTC14 TXNRD1 U2SURP UBAP2 UBE3A UBN2 USF2 USP34 VCP WAC WDR26 WDR43 WNK1 YAF2 YLPM1 ZMYND8 ZNF207 ZNF266 ZNF292 ZNF562 ZNF644 ZRANB2
